Paper: PMC5642633
Source: Rummagene, which extracts columns of genes from supplementary tables. Genes are given as human symbols even where the study used another organism, and not in the table's order.

Column: oncotarget-08-71223.nxml--Gene_or_protein
Caption: tissue from SCLC brain metastases have demonstrated significant upregulation and downregulation of genes (Table **1**)  Genomic and proteomic abnormalities in SCLC brain metastasesTGFβ1ANGPT4PDGFRBIFNβ1CXCL10CEACAM1PECAM1KITCOL4A2COL15A1HSPG2TNFVEGFACD44CDH1CX3CR1PD-1PD-L1SUR1
Genes (16): ANGPT4 CD44 COL4A2 PDGFRB PECAM1 HSPG2 ABCC8 CD274 KIT CDH1 CX3CR1 VEGFA CEACAM1 TNF COL15A1 CXCL10
